Paper: PMC12313568
Source: Rummagene, which extracts columns of genes from supplementary tables. Genes are given as human symbols even where the study used another organism, and not in the table's order.

Column: fimmu-16-1607098.nxml-Table_2-Genes
Genes (9): GAPDH CYP27A1 IL11RA STX2 KCNMB1 LIMS2 IRAK3 PDLIM7 TP53INP2

Column: fimmu-16-1607098.nxml-Table_4-exposure
Genes (8): LIMS2 STX2 IL11RA IRAK3 KCNMB1 PDLIM7 TP53INP2 CYP27A1
